Source: Rummagene, which extracts columns of genes from supplementary tables. Genes are given as human symbols even where the study used another organism, and not in the table's order.

Genes (12): C12orf57 C2 C3 C4A C5 C6 C7 C9 ENPP3 NDUFA2 PLAC8 SUPT20H
Column: spectrum.02674-24-s0001.pdf-2-Unnamed_0

Paper: PMC12210941
